Source: Rummagene, which extracts columns of genes from supplementary tables. Genes are given as human symbols even where the study used another organism, and not in the table's order.

Genes (1272): SNRPG, EIF3H, HLA-F, CD63, PLAAT3, RPS5, DDAH2, CEMIP2, MTDH, RPS6, EIF3G, ITPRID2, TOMM5, C18orf32, RPL7, SRSF9, BTF3, TPST2, S100A6, CAVIN2, RPL13A, EFNB2, TBCA, ERH, GNAS, SULF2, PRDX2, LTBP3, DYNC1H1, PIK3C2A, DDX24, ADD1, EIF3A, ETFB, PRRC2C, NDUFA1, RPL11, RCN1, RPL17, CRTAP, RAD21, DRAP1, SEC31A, PSIP1, IFI27, TMEM123, HNRNPA3, TMBIM6, HES1, TPT1, RO60, RAB5C, NDUFA3, PRKDC, DBI, AP1S2, DYNLRB1, NUCKS1, JCAD, TCF4, ITPR2, SYNE2, WSB1, HNRNPR, ABCA8, CANX, RPL13, ST6GAL1, ESAM, RPS25, NDRG1, NFIA, AKR1B1, NDUFAF3, NFE2L2, ARHGAP29, GNB2, ENY2, SERF2, MRPS24, SP100, TMEM100, SLC38A2, EIF3L, PRMT2, U2SURP, TSC22D1, BCLAF1, EIF4A2, NOL7, PLEC, SDCBP, CD164, RACK1, GOLGB1, RNF13, HP1BP3, LUC7L3, PSMA7, YBX1, EIF3F, MZT2B, PPP1R15A, LGALS1, KLF2, TCEAL4, MARCHF6, HLA-DPA1, AAK1, KRTCAP2, PSMD8, TMX4, SELENOM, HLA-A, PDCD5, NFIX, SPARC, AFDN, LRRFIP1, ZNF207, FLOT1, GINM1, TM9SF3, LIFR, ARPC2, ATP1A1, PFDN2, IFITM3, AAMDC, RNF7, SMAD5, COL3A1, CLIC1, RAMP3, SEPTIN7, LRPAP1, CMIP, APP, TRMT112, CAPZB, YWHAB, STAT1, RPS7, COX6C, SLC25A5, LEPR, CIAO2B, IRF2BP2, TMEM230, PPDPF, RPL23A, MESD, RTN4, MYL12B, PCBP1, EGR1, MT1E, PTMA, GAPDH, COX7A2, RPL18, DYNC1I2, MT-ATP6, ITGAV, OCIAD1, BTG1, MRFAP1, ITGA6, RPL4, NTN4, PPFIBP1, C11orf58, EPB41L2, GNG11, KLF4, SRSF7, RAN, RAB2A, HMGN2, FBXO34, ITM2B, DNAJB4, FAM3C, BBLN, CNN3, UFC1, ATP5F1B, IL33, ATP6V1G1, PRKAR1A, NDUFA5, SNX3, UQCRQ, DKK3, CCNI, HLA-B, RPS15, HINT1, ARF1, AKR1C3, CALR, FOXP1, NRP1, SNRPE, ARHGEF12, BCAP29, FSTL1, EIF1, RNASEK, ENG, PTGDS, BPTF, TRA2B, ACTB, PFN1, RPL21, ATP5F1E, RBMS1, ELOB, CCDC47, H2AZ2, ZFAND5, DNAJC3, PNN, SRSF5, FMOD, RCN2, PPP1CB, LAMP1, SNCG, RNASEH2C, NR4A1, TPI1, UQCRH, DYNC1LI2, ASAP1, PLLP, MGST3, CLTA, SMARCA5, RBM39, SERINC1, CLEC3B, UBB, GNB1, S100A11, NAA38, CLK1, ECH1, RPL19, EPAS1, HSBP1, RPS4X, XRCC5, PPP1R10, OST4, TIMP2, EIF5B, IER3, TCEA1, ASH1L, BBX, SEPTIN2, HNRNPH3, ASAH1, PPIB, GTF2I, CD151, ARPC3, RPL36AL, MIF, CRYAB, ZFP36L2, TIE1, MTUS1, RSRC2, APCDD1, FBLN2, HEG1, EPS8, SLIRP, RSRP1, PNISR, PPP2CB, PAPOLA, LSM8, BCAM, MXRA7, RPL27A, QKI, TAGLN, TSPAN3, SRSF2, TMEM245, RPL41, EIF4G2, ITM2A, TMEM150C, SRP14, ACTR2, DDIT4, HSP90B1, NR2F2, TPR, RPS3, MAP1B, NDUFC1, LDB2, SMAD6, ISG15, SF3B1, HSPD1, CPD, WDR83OS, NDUFA12, OSTC, GDI2, AP2S1, FAM177A1, RNF115, NFE2L1, CAMK2D, GSN, RSL24D1, LDHB, PDIA6, EMP3, CCDC80, CLIC4, TMED9, ADAR, HSPE1, TRAPPC5, CALU, PLVAP, HNRNPA0, KRT10, KHDRBS1, PEBP1, NDUFB9, ZFP36, TCEAL9, SLC25A6, PLXND1, KMT2E, EIF3E, HSPA1B, SERINC3, HERPUD1, SSR3, TAPBP, GUK1, S100A13, PHACTR2, CSNK1A1, ARF4, ACTG1, TMBIM4, ZBTB20, VAMP5, ALDH2, TAOK1, ATP5F1A, COX5B, TMEM258, TCF25, CLDN11, SNRPD2, H3-3B, POLR2F, H3-3A, ANXA1, COXFA4, UBE2I, RPS27, CHURC1, VPS28, TLE5, FKBP8, APRT, RPL38, PODXL, MT-ND1, TOMM7, CAP1, AKR1C1, TAF1D, PRDX1, EMP1, KDELR1, ENSA, HSP90AB1, INHBA, UBE2D2, JMJD1C, TSPO, NKTR, RPS19, JUNB, ENTPD1, TEK, ARPC5, TMCO1, CCNL1, CDH11, TXN, ATP5ME, MYL12A, SERPINB6, NDUFB1, NAMPT, GAS6, RPS21, PALMD, CAV1, RAP1B, RAB14, S100A10, IL1R1, LPP, PYURF, MATN2, NUPR1, NFKBIA, RAC1, COL6A1, SCAND1, RPLP1, PTGES3, PDIA3, RHOA, B2M, CALCOCO2, CPEB4, COL1A2, RNF213, TERF2IP, PSMB6, RPS11, CRIP1, PSMB8, TUBB4B, SH3BGRL, IGFBP5, SNRPF, SELENOH, CCPG1, H1-10, CTNNAL1, ETS2, POSTN, MDFIC, CLEC14A, FUS, NSA2, CALCRL, UBXN1, MGP, ANXA2, ART4, HS3ST1, NUCB1, GADD45GIP1, HYAL2, CAPZA2, CTBS, SCAF11, RNH1, TNXB, ZFP36L1, SAT1, ZNF706, HMGB1, TIMP1, NUDC, UQCR11, AK1, RPL7A, YBX3, SF3B6, CDV3, SARAF, TFPI, SCARB2, HLA-DRB1, PA2G4, RPL34, C7, CALM2, ATP5MC3, HSPG2, PTPN14, SEC61B, HNRNPF, TGOLN2, SKP1, AP2M1, ARL6IP5, YWHAQ, RPL31, AKAP9, HLA-E, TPM1, VCP, RPL14, TM4SF1, DUSP1, EEF1A1, SPTBN1, ARHGDIA, BTG2, TMOD3, IDS, LAMP2, CRIP2, SKIL, COX7B, SAP18, GCC2, MT-CO2, MARCKS, VCAN, CYBA, MCL1, SERPINH1, COX4I1, GPX4, TSPAN4, COMT, ARPC1B, PPIG, SMIM7, CD9, SIVA1, AP2B1, PURA, TNFRSF1A, ARL2, NDFIP1, RPS14, WLS, DPYSL2, RPS2, CSTB, CXCL2, NDUFAB1, HNRNPH1, SYNE1, SERPINB1, ATP5IF1, GSTP1, CLU, FEZ1, PHF3, RAB13, JAK1, LAPTM4A, DYNLL1, CHMP2A, UQCRB, COLEC11, RPL23, PLPP3, CAMTA1, SBDS, PAM, SRP9, CDC50A, RPL10, PHPT1, RBM8A, NDUFC2, LAMTOR5, LTC4S, MT-ND5, SELENOK, DDX21, GPBP1, TAX1BP1, PSMB3, SPARCL1, PAK2, ATP5MC1, DDX3X, OS9, APOE, IQGAP1, YWHAZ, RPS10, CCN1, MRPS21, COX7A2L, RTF2, VKORC1, CAV2, MXD4, MAP4, DNAJB1, SYPL1, ARL6IP4, CLTC, S100A4, MICOS10, SRSF10, LIMCH1, PLSCR1, C19orf53, CPQ, PPIC, STAT3, ATP5MJ, ATP6V0B, RPS17, ZCCHC24, TRIR, UBE2L3, EDF1, PSMB9, PPIA, SDF4, TACC1, TOMM6, PPP1R14B, ANXA7, FXR1, JUND, ARID4B, FLNA, EGFL7, MYH9, EIF2S2, CTNNA1, COL1A1, NEDD8, RPL39, TUBA1B, SDHD, PTPRG, RPL27, RPL8, FDPS, IFITM2, HNRNPK, CCN2, WASF2, C12orf57, DAD1, ADGRF5, RPL9, HSPH1, EEF1D, VDAC2, ATP6V0E1, SERP1, NDUFB2, TMT1A, ACTN1, LGALS3, FHL1, GATA6, MACF1, ABLIM1, MTPN, C1S, MT-CO1, TGM2, CYP1B1, ATP5MG, ATOX1, LIMS2, EIF5, ST13, LAMTOR4, MRPL20, PNRC2, UBC, RBP1, PNRC1, SRPX, PRDX6, GLS, ETS1, FBLN1, PSME1, THRAP3, SOD2, SH3BP5, DDX39B, ATF4, GOLIM4, QSOX1, APLP2, CNPY2, LAP3, SSR2, FBN1, MT-ND3, RPS24, KCTD12, NDUFS5, PROCR, ITGA1, MDK, CFL1, RPL37, DEK, VAPA, RPLP2, RPS4Y1, HAND2, CDH13, CD59, VPS13C, NDUFB8, ATP2B4, DDT, CAVIN1, RHOC, COPS9, LAMB1, CRIM1, RPL36A, ZBTB38, ANAPC11, RPSA, TMSB4X, CHCHD2, SPAG9, HNRNPDL, FNDC3B, RABAC1, CALM1, CDC37, HSD17B12, REX1BD, GARRE1, RPS27A, NDUFA13, ATP6V1F, BCAP31, RHOB, TUBB, FOS, BSG, CSDE1, PSMA6, SOD1, PTPRA, MTCH1, RPS26, DPM3, SFPQ, RPS27L, ATP5MF, SF3B5, LMAN2, FOSB, TMBIM1, STOM, NPDC1, HNRNPM, RPL12, PROS1, NFIC, BMX, LMNA, ISCU, DNAJA1, FTL, PLS3, POLR2I, MPHOSPH8, CEBPB, ELN, RPS9, JUN, HDLBP, KIDINS220, RDX, TXNIP, ACTN4, SPTAN1, GADD45B, BEX3, P4HB, CD99, SEPTIN11, HNRNPA1, EEF2, MRPL51, S100A16, KIF5B, DAP, MRPL57, RPS12, RPS13, VWF, COX6B1, SUMO2, BZW1, RER1, NSD3, NDUFB3, SRRM2, PCMTD1, SELENOF, PAIP2, NDUFB7, HSPB1, DSTN, PRCP, MORF4L2, FXYD5, FOXC1, EIF4A1, CREBRF, EIF1AX, PTP4A2, TNFSF10, CGNL1, RPL6, ROCK1, H4C3, NACA, COX17, DDX18, GRN, CHD9, WWTR1, MGST2, ADI1, CAPNS1, HSP90AA1, RAB7A, TMEM35B, TSC22D3, CTNNB1, DAAM1, ATRAID, FAM120A, MED13L, REXO2, ITGA9, MMP2, IFNGR1, OPTN, ROMO1, RPS23, UBA52, SCPEP1, ELK3, IGFBP4, GNAI2, RPL24, ANO6, IER2, CNBP, PECAM1, PTMS, ARL5A, COX7C, TOP1, PCDH17, PET100, PLXDC2, TMEM204, YWHAE, PTPRB, CCDC85B, UBE2D3, PSMB1, HIPK2, RTRAF, TUBA1A, NUCB2, ADIRF, ATP5F1C, CD46, RPL28, VAMP2, CD47, MT-ND2, UTRN, RNASE1, SPCS1, CDC42, RPN2, ATP6AP2, POLR2L, TNRC6B, SEC11A, JTB, LDHA, KPNB1, HMGN1, H2AJ, CTSD, CAPN2, RRAS, SMIM26, DDX5, GABARAPL2, HADHA, RPL18A, MEF2A, PRELID1, SCP2, LY6E, CBX3, DNAJB6, HNRNPA2B1, PABPC1, CDH5, FTH1, SPCS3, APH1A, GABARAP, HDGFL3, SSB, B4GALT1, EIF2S3, FAU, NME3, OAZ1, SNRNP70, PRP4K, ECE1, TMA7, CHMP5, NDUFB11, SNTB2, HSPA1A, RPS19BP1, VAMP3, NDUFB4, RTF1, NCKAP1, SELENOS, PSMA2, TMEM109, PSMA1, RBMX, POMP, BRD2, VGLL4, PDLIM1, TMEM219, MT-ND4, LIMS1, ANP32B, CPXM2, GNAQ, PLSCR4, SMDT1, ITGA10, EEF1G, RASSF8, SUB1, LAMTOR1, EEF1B2, PLIN2, H2AZ1, EMCN, PLTP, MYDGF, PTGIS, BGN, RAMP2, RPL29, SF1, TMED10, RPL15, HMCN1, TOMM20, MT-CO3, CMPK1, SQSTM1, RWDD1, FN1, RPS16, ITGB1, LMAN1, CIB1, N4BP2L2, MYH10, SRRM1, GLG1, MEIS2, UBE2B, TMSB10, SSR1, IFI6, PDK4, NOP53, PARP14, NUCLEOLIN, TJP1, RPS29, PLAC9, UQCR10, IFI27L2, ENO1, GIMAP4, PARK7, CYB5R3, SPCS2, PSAP, UBL5, CD74, UBE2V1, CTTN, MSN, NME2, ZNHIT1, IGFBP7, SRSF11, ATP5PD, ADD3, ATP6V0C, KTN1, SYNCRIP, PKHD1L1, MT2A, UXT, NDUFA11, RPL37A, HLA-C, THBD, NDUFB10, IL6ST, BRI3, CHMP3, ATP1B3, SLC25A3, FRMD4B, EID1, FCGRT, SELP, TTC3, ITGA5, NDUFA2, WNK1, NUDT4, DAZAP2, COX8A, BNIP3L, RHEB, ANXA5, REEP5, COX7A1, ATP5MC2, TIMP3, AKAP13, AHNAK, RPL30, PRDX4, COX6A1, SNU13, RBMS3, ANKRD12, DPYSL3, MAP1LC3B, CYSTM1, PSMC5, TRIM56, SGK1, NFIB, RPS8, SUMO1, BRK1, RPL35, PGK1, SERBP1, LRIG1, SLC44A2, COPRS, ARL4A, ZEB2, SRI, AQP1, SNRPN, DDX17, LHFPL6, TBCB, EIF1B, SET, HDAC7, RPL26, TXNDC5, SH3GLB1, BST2, YY1, YWHAH, FKBP1A, RPS20, NUFIP2, C6orf62, ATP5MK, BLOC1S1, CST3, COMMD6, C5orf24, EFCAB14, ERP29, GOLGA4, DPP7, SSBP1, RPL5, FABP5, STUB1, SON, SELENOP, HNRNPD, GNG5, GSTO1, RBM25, HSPA8, CFH, RBX1, NPC2, RAB11A, SEC61G, METAP2, COL18A1, ABHD17A, RPL3, CD81, CFLAR, SRSF3, DCN, GOLM2, RPL32, EIF5A, DUT, MT-ND4L, COL6A2, ID2, NAP1L1, LSM3, MMRN2, CIRBP, TMEM50A, SERPING1, PCM1, PJA2, PMP22, BOD1L1, HLA-DPB1, GYPC, LEPROT, TGFBR2, CTSB, BMPR2, ATP5PF, PDLIM3, RBIS, RBM3, TMEM248, HMGN3, PRSS23, RRBP1, HNRNPC, NPM1, VIM, ATP13A3, TMEM14C, STAG2, KMT2A, CAST, UBXN4, ATRX, RPS28, SYF2, COPE, ARL6IP1, ECSCR, PGRMC1, PTTG1IP, SEM1, ID1, NDUFV2, NOP10, RPLP0, GLUL, SH3BGRL3, EIF3K, LSM7, EIF4B, KLF9, STING1, TLN1, TRAM1, FOXO1, MSRB3, RPS18, NASP, RPS15A, DNAJC8, TPM4, CCDC50, ANAPC16, ATP5F1D, MT-CYB, ARGLU1, EIF2AK2, RPL36, CD34, MRPL33, HNRNPU, HSPA5, RPL35A, S1PR1, NDUFS6, PFDN5, CALD1, EIF3D, NENF, MBNL1, CTSZ, CTSL, PKM, SRGN, C1R, ARLN, PCBP2, MAGED2, NHERF2, TPM3, TMEM59, SYNPO, GJA4, TAGLN2, SNX6, ATP5PO, HLA-DRA, PDAP1, ID3, LTBP4, ROCK2, AOPEP, MYL6, FIS1, ANP32A, RHOU, RPL22, F2R, MORF4L1, PRDX5, KDELR2, RPS3A, AURKAIP1, NR3C1, ALKBH7, CEBPD, ANKRD11, ARID5B, LIMA1, IFI16, CYBRD1, EMP2, FLT1, DDX46, SELENOW, KLF6, SEC62, SSR4, SPRY1, RPL10A, MICOS13, PALM2AKAP2, NNMT, ITGB4
Column: 12916_2024_3791_MOESM2_ESM.xlsx-VEC-gene

Genes (2180): ATP1A1, RPS3A, APCDD1, LARP6, NDN, PLD3, CFH, PPT1, BST2, EMC10, ARL5A, CXXC5, STOM, PSMA7, PIAS1, ZNF503, DKK3, MYLIP, ACTG1, CMPK1, ANK3, EFEMP2, KDM5A, WASHC3, RPL34, MT-ND1, ZCRB1, NOTCH2, UQCRH, SLIT2, PHB1, LSM7, SUCLG1, HNRNPU, AP2S1, PPP2CB, MTDH, PPIL4, SH3GLB1, TXNDC15, DAG1, RNH1, TMEM165, COL1A1, TRMT112, CLINT1, MAML2, ETV1, ATP6AP2, RAB2A, ATP1B3, SAP18, RAD21, BRI3, RPL7A, PYURF, RAB11A, RPLP1, CMTM6, BGN, NFIC, PRPF40A, ATP5MG, RPS12, DYNLT3, GUCY1A1, ANXA4, MFGE8, TMEM50A, RHOQ, PKM, LAMP1, COPS6, ATP5F1C, CCDC59, ZCCHC24, CFL1, PIR, YME1L1, CHMP2A, SLC3A2, BCAP31, LGALS3, CCDC186, JUNB, GTF2H5, COL4A2, ESD, RRAS, ANKH, SPSB3, SELENOM, SCARA5, NDUFS8, YPEL3, NDRG1, PDK4, ADI1, BLVRB, ANP32A, SKIC3, CD46, LGALS1, ECM2, BASP1, BLTP1, SF1, CEBPB, DGUOK, TRIM44, NUCKS1, GPM6B, TAPBP, TIMP3, TM9SF3, GAS7, TMX4, TMA7, MGP, CES1, DECR1, ZNF280D, SMARCA2, TUBB4B, MPHOSPH8, VEGFB, NAMPT, SPTAN1, VIM, TUBA1B, MZT2B, IGFBP4, RIF1, NIBAN1, MACF1, RPS18, NENF, THYN1, MRPL57, SLC66A3, NDUFA12, LTBP4, SF3B5, ATP2B4, SMARCC2, TGOLN2, NDUFC2, JCAD, OSTC, SELENOS, PROS1, CCND2, NFIB, RBM3, TMEM47, SUGT1, RPAIN, DDX17, TOMM7, SRSF5, BMP4, ANP32B, RPS4X, GABARAP, CTSB, FBN1, CST3, FAM120AOS, IFI27L2, ARHGEF12, GRHPR, SLIRP, TPM1, BCAP29, COLGALT2, LAMTOR4, HIKESHI, MT-CO3, SELENOK, SPRY2, PLPP3, ATP6V0C, SBDS, SUPT16H, COX7A2, GTF2A2, VGLL4, AMD1, BAX, TAX1BP1, MID1, DNAJC10, POLR2E, ESYT2, SQSTM1, RBMS1, SRRM2, AIMP1, TCF21, MYL12B, IL6ST, TNS1, WBP2, STOML2, PPP1R14A, YWHAH, TSC22D3, HEXIM1, TYMP, EVI5, MEF2A, KLC1, TCEAL4, FUNDC2, PCM1, RPL15, NDUFAF3, KPNB1, GOLM2, MED13, SCAND1, PTGES3, ATRX, MORF4L1, FAM177A1, SAT1, NUCLEOLIN, PMVK, CHMP2B, SP3, PAFAH1B2, SDHD, MLF2, EMC2, AFF4, RPL18, RPS5, CKB, KMT2E, PA2G4, DDR2, SRRM1, ATP6V0E1, MRPL18, BTG3, RHOBTB3, LEPROT, TNPO1, HEBP1, NDUFB9, AK1, SPAG9, SERPINH1, BCL6, SNRPB, NMT1, STUB1, PPP1CC, UQCRQ, FAM204A, NSRP1, PWWP3A, IRS2, COPS2, PDLIM1, SEPTIN10, C1QTNF1, CCND1, HM13, DDAH2, ZEB1, RPL8, LPP, EIF2AK2, VAMP3, NME2, PRMT1, MT-ND5, RPL36A, ATRAID, XRCC5, HINT1, SUB1, RPL12, GPX4, FGFR1, WTAP, CYB5R3, RBPJ, MEIS2, SRSF7, COL12A1, TLN1, FHL1, SHISA5, HOOK3, ABLIM1, DCTN6, DRAP1, RPL18A, RAB11B, UXT, EDF1, TSTD1, PTPRA, NDUFA3, EIF5, ANXA7, MRPL54, PIGT, RPL6, WWTR1, RBMX, GCSH, FXR1, RPL11, GDI2, FSTL1, TMEM160, YWHAG, NDUFA2, CENPX, INTS6, SSR2, KLF9, TPR, WDR82, PLCXD3, NRBP1, CTTN, MIDN, PUM1, RBM25, WDR83OS, SKI, PRKG1, OGA, PNISR, EIF5A, USP16, HYI, RPL3, DNAJA1, NPDC1, CD81, OSBPL9, PPIB, TAGLN, SFPQ, CFDP1, PDGFRA, CTNNB1, HLA-DPB1, LAMC1, BNIP2, ABI2, COX6B1, TMEM167A, VCP, COX6C, MAP2K2, F2R, USP22, FAM229B, RPL35A, AHNAK, SLC2A4RG, CCN2, LAPTM4A, RNASEH2C, AIG1, DHX36, CALM3, COX7C, GSN, YTHDC1, SNX7, ECHDC2, ARMCX3, LRPAP1, SYF2, RCN2, PAK2, CCN5, GNB2, AKR1C2, DDX46, SSR1, TGFBR2, TAOK1, FAM89B, CUTA, MATN2, SNRPN, SELENOT, C1QBP, LIMS1, FNDC3B, MRPL52, FILIP1L, IFITM1, ACTN1, ARL6IP5, CD99, EIF4A1, NAA38, EMC4, SRSF11, TXN, SCARB2, ST3GAL4, MPG, SRP9, ARPP19, RPS15, LGALS3BP, PDCD5, CFAP97, SYNPO, NFYB, PRNP, RAB1A, ATN1, SUMO3, MYO1C, GTF3A, UBE2L3, GINM1, LIMCH1, CGNL1, GNG5, APH1A, PDIA3, NFIA, COL5A2, MTCH1, SNX3, SERINC3, LAMTOR2, DNAJB4, BAZ2B, FLOT1, ROBO1, BCAS2, LSM6, RPL36, MCL1, TLE5, PGK1, PKD2, RAB5C, OS9, EIF4G2, MT2A, USP34, RHOC, FKBP1A, SEC62, ISG15, CREG1, SF3B2, IFT57, ATP5MJ, AKAP9, STAT3, ZBTB20, TECR, UBE2H, PRDX6, SMIM7, ZC3HAV1, THBS2, RPS20, MAN1A2, CAPZA2, BTF3L4, ARHGAP21, TNRC6B, NAP1L1, MAPK1, CAPNS1, ESF1, DLC1, SEC11A, COPA, GLT8D2, MOCS2, FOXN3, COPB1, IFNAR1, LAMTOR5, SEC61G, ASAH1, SRSF3, RPL23A, SON, MT-CO2, PRTFDC1, SEMA3B, NAP1L4, FOXC1, ADD3, NDUFB6, CHMP3, LOXL1, PMEPA1, ENY2, TOMM20, SPARC, JAG1, CUX1, S100B, RTN4, MED4, RAB6A, DDIT3, CCSER2, ATP13A3, GSTO1, MT-CO1, NLGN4X, CYSTM1, CTSD, H3-3B, SREK1, REEP3, ACTB, FXYD5, APLP2, VDAC1, TSPO, LSM14A, RORA, FOXP1, PAIP2, RPL26, EIF4B, GUK1, IGFBP7, IGFBP5, TRAPPC1, C11orf96, ECHS1, NR1D2, HP1BP3, PRDX1, NDUFB3, CD302, SCOC, GPX3, MDH2, ZNF644, RPS3, RB1CC1, RNPS1, ENO1, TMED9, MAP1LC3B, SAV1, PDCD6, ACTR10, BUD31, HTRA3, CAMLG, VTI1B, TMEM147, AKR1C1, EID1, SRSF4, GNG10, PPP1R10, SOD1, SIVA1, SETD7, TENT5A, EIF5B, PTMS, ITPRIPL2, ANP32E, APRT, RBP1, HCFC1R1, RPL17, SEC31A, KLF4, PSMA5, SERTAD1, ATOX1, HECTD1, POLR1D, PSIP1, ZNF207, RBMS3, TCF25, RPS6, COX7A1, FOXO3, RAB7A, RNF181, ILF2, MAP4, DNAJA2, VDAC2, COL4A1, ADGRA2, FUS, HIPK3, CDV3, GEM, RAB31, USO1, SDCBP, DNAJC1, CRTAP, PLA2G2A, PHB2, SURF4, KLF6, SRSF9, RPP21, CAST, EIF3L, ATP5F1B, ATP5PB, ITGB1, GOLGA4, PABPC1, BEX4, ANKRD12, NOP10, ELF2, AIP, DSTN, HMGN1, CLSTN1, GTF2I, PSMB4, ERLEC1, TRIM8, PAFAH1B1, EIF1AX, ISLR, SRSF6, TSC22D2, IQSEC1, HDDC2, FAU, C5orf24, MESD, MT1M, NTN4, PCGF5, UBE2E3, KLF10, DEPP1, GABARAPL1, COL21A1, PKIG, SERP1, ERP29, LSM2, ETFB, ERP44, SPON1, CD63, ANO6, PRELID1, UQCRB, DPYSL3, RSF1, HSPA1B, TMEM179B, SNRNP200, CLK1, URI1, ARID1B, LHFPL6, IFRD1, ACAP2, FUCA2, MYCBP2, SREK1IP1, MRPL55, SUPT4H1, BCL7C, TCEAL9, COPS9, NME3, SDC3, COX8A, BMPR2, PTEN, MCFD2, VPS35, HACD3, NBDY, PHLDB1, SPPL2A, MT-CYB, IK, BLOC1S1, CSNK1A1, EIF4A2, C12orf57, ZBTB16, COPZ2, CAMK2D, REX1BD, DAD1, KMT2C, RPS28, TMSB4X, ABHD14A, GCC2, ITGB1BP1, CRIM1, PLEKHA5, FCGRT, CTSZ, SPCS1, TMEM248, ARID5B, KIAA0040, EDIL3, MTIF3, COMT, ILF3, NTM, TPI1, GOPC, SLTM, ZNF704, MLXIP, YY1, SERINC1, ATP5F1D, ADRM1, PRDX5, TFPI, S100A10, TOR1AIP1, SKIL, SLC39A1, AP2M1, ADAR, ATF3, ERGIC2, CAMK2N1, YIPF3, SEC61B, TRIR, SDF4, TUG1, G3BP1, UBE2B, TMEM176B, UBE2S, MAT2A, RNMT, LAMB1, UQCRC2, PSMB6, IL1R1, MRC2, MSI2, RAD23A, IAH1, MPC2, DPP7, ROMO1, RPL13, MPZL1, ZEB2, UFC1, PPDPF, RALBP1, MIER1, RPL37A, HEXB, SERBP1, PAPOLA, GNB1, KDSR, RPL27A, TMBIM4, ITM2A, LGMN, ARHGAP5, WASF2, FTH1, EPC1, CSTB, SNRPD2, HNRNPD, ST13, C7, CPQ, CXCL12, CIAO2B, CLCN3, PPP1R12A, GLRX5, NUPR1, ADIRF, KLF2, HLA-A, CAVIN3, CHCHD2, SCARA3, RASSF4, DPT, RRAGA, UFM1, PGLS, NDUFA11, PGRMC1, SERPINA3, CLEC11A, PKN2, HSBP1, IRF2BP2, RTL8C, PDCD4, TMEM98, IFI27, APEX1, CWC15, TALDO1, MDK, BDH2, SARAF, RBBP6, MLEC, CCDC50, C1orf21, NFE2L2, COL1A2, RBM4, ALDH2, PSMA2, MXRA5, PTGDS, TPM3, PIGP, UBL3, ZBTB38, TMBIM1, ARPC4, HLA-B, PSMA6, ID4, FKBP9, DYNLL1, DDX24, NDUFB8, RGS10, CDKN2C, LY6E, GNAQ, PSMC1, CYP1B1, ARLN, RPL37, RPS4Y1, DPYSL2, PER3, GPBP1, VCAN, PSMB3, RPL9, UBE2I, SSPN, RPS16, FBLN1, TMEM59, ATP5PD, QKI, ANXA11, RRBP1, ACTA2, FAM50A, ATP5F1A, OAT, APOL6, CCN1, RPL13A, HSD17B10, RPLP2, GAS6, HAPLN1, CLDN11, SRP19, PLPP1, TRAPPC2L, RPL7, HYCC1, HNRNPH3, COL6A2, HSP90B1, LAMB2, SELENBP1, MANF, TMEM109, ITGA1, CSDE1, GSTM3, C11orf58, PLXDC2, DTWD1, ARL6IP4, TCEAL2, NPTN, TMEM43, LIMA1, CNN3, H4C3, SSBP2, PAXX, PCBP2, METRN, ATP6V1G1, THBS1, SNRPF, TSPYL1, CEP126, ARF5, ARF1, CRIP2, PSMB2, C3, STEAP4, C18orf32, SNRPD3, KHDRBS1, RDX, LAMP2, PLAAT3, NCOR1, COL15A1, RPS21, KMT2A, CALU, STMP1, FRZB, JMJD1C, SAT2, CBX6, MYL9, NDUFB4, SLC25A3, SPCS2, FBLN5, ATXN7L3B, IGFBP6, RPS7, BOD1, TRIOBP, SERPINB6, RND3, SSU72, GLIPR1, ERH, TAF1D, ABHD17A, PHYH, UBE2M, SCRG1, UBA52, SESN3, RNASEK, MBTPS1, EMP2, TTC3, ARL1, SPARCL1, TRIP11, ACTN4, KIF5B, PEBP1, FOSB, NCOR2, LRP1, FAM114A1, PRDX3, CIRSR, UBC, ABI3BP, HUWE1, VAMP2, CSNK2A1, CYB5A, SCPEP1, MAGED2, IER3, NDUFB2, MT-ATP8, JAK1, TMEM205, NPM1, BAD, STAG2, NASP, OLFML1, ZNF292, DDOST, YWHAZ, TNXB, TRPS1, IFITM2, UBL5, SLC25A5, MXRA7, INMT, ACP1, NEGR1, ABCA8, TXNDC17, CLIC1, USP47, ZNF706, BRD4, MRPL21, BLOC1S6, KRR1, ADD1, CHD2, ATF4, SOD2, PNRC2, ACTR3, SEPTIN7, SMC3, MYDGF, PSMC5, RAPH1, CCS, HEBP2, SGCB, SEC22B, DDX5, PPP1R14B, NDUFA6, SEPTIN11, PSMC3, SPART, EIF2A, MYH9, ID1, HSPA9, ITM2B, MFAP4, CD151, FKBP8, HNRNPM, TMSB10, AHSA1, DAB2, APP, YWHAE, DAZAP2, COL5A1, FMOD, LARP7, POLR2L, CZIB, EIF3H, CCNDBP1, EPB41L2, HSPD1, TRAPPC5, PTTG1IP, TBCA, BBX, PEA15, BACE2, ARGLU1, RPL24, MRPL34, IL32, TM2D1, COL8A1, ASAP2, TJP1, TCP1, RPS24, MORF4L2, ECH1, CAVIN1, CDKN1B, PTPN11, TLE4, ELN, EEF1G, PDAP1, CD164, MARCKS, FBLN2, CDKN1A, NONO, CTDSP2, RPL21, TEAD1, RARRES2, HSD17B12, ZC3H15, TXNL1, FIS1, POMP, UBE2D3, IFI16, CCDC88A, MTUS1, RNF13, CCT3, HLA-E, LMO4, EIF3G, DAP, MAP1LC3A, POLR2I, FN1, RAC1, ARPC1A, TMEM35B, SRP14, ATP5MC3, ANAPC5, METTL26, NUFIP2, MGMT, DDX1, DUT, RPS27L, SPEN, RPL29, CCPG1, NEDD8, RSRP1, NPC2, COX7B, TOP1, RTF2, EEF2, RBX1, NR3C1, RPS11, MKLN1, EPS8, NKTR, COL3A1, SF3B6, ANXA5, TNFRSF1A, RPS17, GATA6, GLS, TCEA2, POLR2F, RPSA, CAV1, TXNL4A, PTMA, TPM4, RCN3, ID3, TMED10, ANKRD10, YPEL5, HSPG2, PICALM, PKD1, PCMT1, CLTB, PET100, HNRNPA2B1, SRSF10, RPL38, RPL35, SERPINF1, BBLN, CCNL1, RPS9, RUFY3, SOX9, TMBIM6, EIF4EBP2, MMP23B, WDR45, NDUFAB1, OLFML3, ANK2, CHCHD10, XRCC6, ECRG4, EIF4A3, UBXN1, SH3BGRL3, CDH11, CCT8, ELOB, VAPA, TFG, ANXA2, VEZF1, COMMD3, GNG11, PRDX2, DCTN3, PSMA1, ATP6AP1, TPT1, PRDX4, PREPL, PFDN2, TMEM106B, MT-ATP6, CCDC47, PSME2, SELENOP, MMP24OS, ANXA1, TCEA1, TUBB2A, COX14, ALKBH7, VCL, LMNA, FAM3C, S100A16, BORCS7, PHIP, SNRPB2, DDX6, MXI1, WSB1, TIAL1, MPRIP, MGST3, RPL22L1, NR4A1, CAPN2, RECQL, CCL2, CREB3L2, SRI, CCT7, PXDC1, TIMM8B, RPS23, CDK2AP1, DDX18, JUN, RBM39, DNAJC19, SPATS2L, EEF1A1, ZNF638, TMT1A, U2SURP, TMEM14C, RNF19A, SPRY1, MYL6B, MAP3K20, NDUFB5, TNRC6A, GTF3C6, RPS14, PDGFA, NSD3, ANKRD11, IGF1, AP3S1, MRPL43, YIPF4, SRSF1, SULF1, PPP1CB, SLC25A36, TUBA1A, DNAJC3, ANAPC16, AKR1A1, CHPF, CDKN1C, VPS29, HNRNPDL, RPS27A, COL6A1, UBE2V1, MRPL40, NDUFB10, NOP53, HNRNPUL1, CLU, TIMM13, SF3B1, COL6A3, MAP1B, CNOT4, EIF3E, YBX3, ARPC1B, COX20, SEPTIN2, DDIT4, DHRS7, RCN1, MED13L, EIF3F, RPL10A, FSTL3, SPIN1, SELENOH, NACA, PSMD8, DNAJB6, PGAM1, SESTD1, CHID1, SEM1, PRKAR1A, MAGOH, NUDT4, PCMTD1, ATP5PO, TUBB, ZNF22, RSBN1L, LAMA2, ORMDL1, PHACTR2, RSL1D1, PFDN5, PSMA4, CHURC1, COX7A2L, ANKRD35, LAMA4, NTRK2, ANTXR1, FMO2, ATL3, PLEC, RPL4, MSRB3, MSRB2, DYNLRB1, RANBP2, C9orf78, JADE1, DSE, PDGFRB, EZR, MARCKSL1, SERPINE2, MYL6, STRAP, ZFHX3, TACC1, PRRC2C, RGS3, ATF7IP, CALD1, CBX3, JUND, MAF1, NME4, KRT10, CBX1, DEK, MRPS18C, TPM2, CCT4, CAB39L, BSG, PFN1, FYN, IFITM3, PHF14, NDUFA13, CYCS, MT-ND3, SFT2D1, THRAP3, TCEAL3, TERF1, CDC26, FKBP3, CLDND1, SRPX, TAGLN2, FADS3, FGL2, SOX4, NCOA7, LMCD1, RPL36AL, SLC38A2, DYNC1H1, AK3, DPY30, CERS2, RSU1, FOS, EIF2S2, DYNC1LI2, ATP1B1, APOE, RACK1, CSNK2B, RO60, GNG12, EEF1B2, ZFP91, SELENOF, RHOA, TRIP6, AKR7A2, CD9, TAX1BP3, SYNGR1, RAB21, GATAD1, TOMM5, DCTD, BAG3, GAPDH, EAPP, SET, EEF1D, MIA, ATP5IF1, COX16, DAAM1, EIF3A, TSPYL2, XRN2, TKT, TSPAN4, LSM3, RAB10, CLIC4, TERF2IP, NFKBIA, TMEM219, RPN2, PLA2G5, EIF4H, CHLSN, HIGD2A, FAM120A, FAM133B, ADH1B, NDUFC1, CCDC107, MICOS13, KIDINS220, SASH1, PSMG2, SERPING1, BNIP3L, BEX3, SYT11, MMP2, ZFAND5, NDFIP1, FKBP10, KPNA4, HNRNPR, SDF2, SRM, HDLBP, RWDD1, RPL5, ATP5MK, ACTR2, CIRBP, TIMP1, NDUFS4, CIB1, H1-10, UBE2D2, LTAP1, ATF7, EEA1, PSMB5, CTNNA1, MXD4, KLF13, IP6K2, VKORC1, CYC1, PLSCR4, NCKAP1, SPTBN1, SNX6, PRCP, NQO2, LMAN2, AHCYL1, HMGB2, SYNPO2, TPD52L1, AFF1, RSRC2, TMED2, CAV2, TNFSF12, MCRIP1, NIPBL, HNMT, PIN1, GSTK1, METTL5, MBNL1, PER1, MAZ, TTLL7, B2M, ATP6V1F, CAPRIN1, UQCR11, BTG1, RNASE1, TFDP2, CHMP5, TXN2, SNF8, B4GALT1, PTGIS, RSL24D1, FIBIN, RPL7L1, CTSK, RAB32, CREBRF, MYL12A, RAB14, HNRNPC, TRA2A, COL6A6, ROCK2, SPTSSA, GHITM, LTBP3, MYADM, HLA-C, VAMP5, ISCU, YWHAB, POLR2J, GNAI2, ENAH, UPF3A, KTN1, RPS8, TIMP2, ALDH3A2, ZFTRAF1, PNRC1, COL14A1, UQCR10, UNC50, PIK3R1, EWSR1, HMGN2, SORBS3, ABCA6, AOPEP, ILK, SSR3, DNAJB14, C6orf62, COX17, TNRC6C, LUM, DSEL, AKAP12, YIF1A, TUT4, NDUFS5, C1S, DNAJC8, DDT, SNX17, RPS2, RPL19, ATP5ME, MTPN, RAN, GADD45A, THOC2, RPL28, TOMM6, PPP3CA, ZRANB2, CCT5, PCOLCE, OSBPL1A, KDELR2, RHOB, MBNL2, DIXDC1, LRRFIP1, RTF1, OCIAD1, RPS27, IDH3G, CCDC85B, F10, CDK5RAP2, TMEM14B, MT-ND4, ECE1, MPC1, RPS19BP1, PHF3, SERF2, EPAS1, SLC44A1, GOLIM4, MIF, PLTP, PSMB1, P4HB, EMP1, HNRNPA3, RPL30, TMEM176A, ANXA6, COPE, RNF187, MYH10, CALCOCO2, PSMD9, ERGIC3, TMED7, PBX1, TMEM230, TLCD4, DYNC1I2, IGSF10, MRPS24, EFEMP1, ID2, EIF3D, AKAP13, C1orf122, CDC42, HSPH1, VDAC3, GGNBP2, ZBTB4, ZKSCAN1, NUDC, NDUFV2, LTBP1, MRPL41, ROCK1, MARCHF6, RPL23, MRPL20, DDX39B, AIDA, ARL2BP, SAR1A, CADM3, EPS15, SNW1, CAMTA1, CBR1, MRPS26, DUSP1, MIA3, GANAB, CUEDC2, TGFB1I1, SENP6, ATP5PF, AKR1C3, WDR13, CALR, SYNCRIP, CDC42EP5, RPL32, ARPC2, SMIM26, COPB2, SMAD5, KAT6B, CFAP36, UBXN4, PDLIM2, ELOC, CD47, NUCB2, CAP1, DST, ATP5F1E, CPNE3, NR2F2, APPL1, HSPA8, EGR1, HNRNPH1, CNPY2, RBIS, CYGB, FTL, ZFYVE21, DNAJB1, HSP90AA1, PLS3, PSMA3, PPIA, PLXDC1, ANAPC11, AKT3, GABARAPL2, LUC7L2, TMCO1, CAT, FXYD1, RER1, S100A13, TBCB, LMAN1, GLG1, KGD4, TCF7L2, RPL27, PRRC2B, NFKBIZ, KRTCAP2, IER2, POLR2K, HINT2, CD44, NHP2, SNRPE, EIF2S3, SCN7A, IL33, PSAP, RERE, PRKDC, RPL22, GADD45GIP1, DCN, LTBP2, PPIC, RAP1B, CLTA, SUMO1, MTLN, ARID4B, SECISBP2L, NDUFS6, MOB1A, CD59, ZMIZ1, ADH5, RNASE4, GYPC, HEG1, SLC25A6, PTPN13, RPS26, COPRS, HSPB1, SPOP, TCF4, PLP2, RASSF8, HNRNPA1, GADD45B, LSM8, CACYBP, NDUFA1, WASL, BICC1, CEBPD, CTSF, TMOD3, PGRMC2, CELF2, ATP5MC2, RBBP4, RAB13, NDUFB7, ITGAV, SRP72, PRELP, SSB, SUN2, PURA, DESI2, CAND1, RPS25, CDH19, CKLF, TSC22D1, IQGAP1, PCYOX1, OPTN, RABAC1, CNIH4, SYNE1, PXDN, PDLIM3, UGP2, SELENOW, COL18A1, NDUFS7, LAMTOR1, THUMPD1, ZNHIT1, GNAS, CKS1B, H2AZ2, SFRP4, AURKAIP1, RNF130, GLUL, SOD3, SCP2, GALNT1, TMED4, PALM2AKAP2, RHOU, MXRA8, EMC7, HMGN3, DDX21, VPS13C, HADHA, SSR4, ECI2, MRPL51, RPL10, COX5A, ZMYND11, RPS19, ACSL3, SVIL, TXNIP, CEP350, LDHA, RBM5, TRAM1, PSMC6, YBX1, ZNF428, PABPN1, OSBPL8, USP53, SNRPG, H2AJ, CDK4, CGGBP1, RPL41, PLIN2, BZW1, CSRP1, CALM1, ARPC3, DYNLT1, RNF11, RAB8B, PPIG, CTDSP1, IFNGR1, COX6A1, MED10, ZC3H13, RAB4A, TCF12, PPFIBP1, AR, EMP3, NDUFB1, NDRG2, CYBRD1, THRA, REEP5, MZT2A, MECP2, ELF1, FLNA, ZFP36L2, PPA1, RNF7, PIN4, IDS, ARPC5, C19orf53, BAG1, SAMHD1, GLO1, BRK1, MRPS21, GOLGB1, FNDC3A, SARNP, RPS10, ENG, TBL1XR1, STAU1, LSM5, CENPC, EIF1, FERMT2, REXO2, CCT2, SMARCE1, CSNK1E, C1R, SPCS3, RPL39, NBL1, NR4A2, PNKD, BTF3, POGLUT3, S100A6, SYPL1, HNRNPK, CLTC, RTN3, ACADVL, SCAF11, PJA2, HSP90AB1, RHEB, SKP1, DICER1, MAST4, PDIA6, RAB34, SMARCA5, MT1E, BRD2, ECHDC1, RPLP0, GOLGA2, NSA2, UACA, UBB, IER5L, EFCAB14, IL11RA, SMC5, PMP22, EIF3M, VPS28, PRPF8, GADD45G, TMEM123, PDE5A, DCTN2, ZFR, PRMT2, CBX5, PCNP, UBE3A, CDC50A, ARF4, PSD3, ZBTB7A, HNRNPF, MT1X, LDHB, ZFP36, HSPA1A, RPS29, MEAF6, ENSA, SH3BGRL, DEGS1, EPHX1, CRBN, NARS1, JOSD2, DDX3X, AHR, UBE2K, ARL6IP1, TAF7, RTRAF, METAP2, PRP4K, HES1, HSPA5, TCEAL8, THOC7, ITM2C, CYBA, PNN, HSPE1, TM9SF2, MGAT1, PARK7, DBNDD2, DBI, GPS2, HBP1, PHPT1, GNAI3, HTRA1, SDC2, LUC7L3, DNPH1, GPNMB, EPRS1, SFRP1, OST4, PSME1, KANK2, GPAA1, HMGB1, TOB1, NT5C, BTG2, H2AZ1, COX5B, LRP10, PCBP1, TUFM, ERGIC1, CHD4, HAX1, DNAJC15, RANBP1, CTSL, RBM17, IMP3, TOB2, PTP4A2, GRN, ARL3, S100A11, PFDN1, IFI6, S100A4, TXNDC5, MICOS10, PCF11, XBP1, PCBD1, RPS13, NOL7, DYNC1LI1, OAZ1, VMP1, MRPL33, YWHAQ, SGCE, NFIX, LMBRD1, CRIP1, AEBP1, GSTP1, SNRPD1, RPL14, BPTF, JTB, SNRNP70, RBFOX2, NDUFA5, TMF1, SMIM14, CNBP, NNMT, RERG, NDUFB11, CDC37, EMILIN1, QSOX1, FGFR1OP2, FEZ1, CCNI, SEC63, PSMB7, TAF10, ARHGDIA, RBBP7, SERPINB1, WAC, AP2B1, SNX9, CRYAB, PRPF38B, EIF3K, SMIM19, HNRNPAB, SUMO2, SSBP1, ZFP36L1, SRSF2, ASPH, COXFA4, MT-ND2, H3-3A, ZNF106, BCLAF1, HERPUD1, VAT1, TMEM258, LITAF, SH3D19, RBM8A, ZBED11, EIF1B, COX4I1, ATP6V0B, TMEM87A, N4BP2L2, UBTF, FMC1, EIF3I, NUCB1, PRRX1, ATP5MC1, CFLAR, IGBP1, PCOLCE2, NDUFV1, KDELR1, CHD9, CANX, TTC1, PTN, MAP4K4, WNK1, IER3IP1, COMMD6, TM4SF1, RPL31, MT-ND4L, ARL2, PAPSS1, POLE4, LRRC58, ECM1, SLFN5, ARCN1, CAPZB, AHI1, BOD1L1, ELL2, TRA2B, EBF1, PLAC9, SNU13, ASH1L, ATP5MF, CALM2, MSN, MRFAP1, MRPS34, PALLD, FAM162A, NUMA1, MDH1, PSMD4, CCDC80, HNRNPA0, SMDT1, RPS15A, SP100, BANF1, PPP1R15A, RFC1, TMEM256, PRPF6, UFSP2, DPM3, NGRN, AAMDC
Column: 12916_2024_3791_MOESM2_ESM.xlsx-VIC-gene

Paper: PMC11662534 (part 2 of 4)
